Source: Rummagene, which extracts columns of genes from supplementary tables. Genes are given as human symbols even where the study used another organism, and not in the table's order.

Genes (6): CYP1A2, CYP2C19, CYP2C9, CYP2D6, CYP2E1, CYP3A4
Column: 41597_2025_Article_5753.nxml-Table_3-CYP_Isoform; 41597_2025_Article_5753.nxml-Table_4-Unnamed_0

Paper: PMC12354672
